Gene lists read by software from the paper's tables and supplementary files (Rummagene). Names were converted to human gene symbols, whatever the organism studied; row order is not kept.

Genes (103): NPR1, ACE, SCNN1D, ADRB1, KCNA1, CACNA1C, CACNB1, HTR1B, CHRNB4, SLC6A2, ADRA1B, P4HA1, CACNA2D1, ADRA2A, CACNA1B, CHRNA10, CACNB4, GABRB2, GABRP, SLC18A2, CA12, ADRB2, GABRB3, GABRE, CACNA1F, CA2, CHRNA3, KCNJ1, KCNJ8, ADRA1A, ADRB3, KCNJ11, ADRA2B, GABRD, SCNN1G, ACE2, SLC12A5, CYP17A1, GABRA2, CACNA1H, REN, CA4, SLC12A4, CACNA1G, CPT1A, KCNMA1, LTA4H, GABRA4, SCNN1B, PTGS1, PTGIR, PDE5A, SLC12A3, ADRA2C, GABRG1, ABCC9, HTR1A, GABRA3, SCNN1A, CA9, SLC12A1, GABRA5, EDNRB, EDNRA, CACNA1I, CACNA2D2, GABRG2, GABRA1, NR3C2, GABRG3, SLC12A2, AOC3, GABRA6, CA1, PTGER1, CACNA1S, GABRQ, CALM1, NR3C1, ATP1A1, ADRA1D, BDKRB1, HIF1A, CACNA1D, GABRB1, AGTR2, TH, CPT1B, MTOR, CPT2, CACNA1A, CACNG1, AGTR1, MMP9, NISCH, AR, MMP2, CACNA2D3, KCNH2, CYP11B2, CACNB3, CACNB2, PPARG
Column: jcav16p2690s1.xlsx-Table_S1-Table_S1_Drug_classes_substances_DrugBank_ID_and_corresponding_target_gene_information; jcav16p2690s1.xlsx-Table_S1-Unnamed_3

Paper: PMC12170992
